Paper: PMC8924392
Source: Rummagene, which extracts columns of genes from supplementary tables. Genes are given as human symbols even where the study used another organism, and not in the table's order.

Column: Vetworld-15-65.nxml--Groups
Caption: **Table-1**  Effect of single and repeated intravenous injection of 300 µg/kg body weight of either 50nm gold nanosphere or gold nanorods in male rabbits on comet test parameters on day 8 post-treatment. Results are reported as Mean±SD (n=5)DNA damage (%)G1G2G3G4G5G6
Genes (5): PRB3, CLIC1, BAG6, GPANK1, C6orf47
